Paper: PMC12474936
Source: Rummagene, which extracts columns of genes from supplementary tables. Genes are given as human symbols even where the study used another organism, and not in the table's order.

Column: 42004_2025_1670_MOESM4_ESM.xlsx-Figure2D-PG_Genes
Genes (21): IGF1R, PTK7, AXL, PRKCD, PRKCE, NPR1, EPHA5, ROR2, POMK, MET, PDGFRB, EPHB4, TGFBR1, EPHA7, FYN, AAK1, CASK, EPHA2, SRC, EGFR, YES1

Column: 42004_2025_1670_MOESM4_ESM.xlsx-Figure2E_1_DDM-PG_Genes
Genes (250): CSNK1D, CSNK1G3, MTOR, PRKCD, AURKAIP1, MAPK12, RACK1, BMP2K, CAMK2G, NADK, GALK1, AURKB, CSNK2A1, DTYMK, YES1, NME4, AK4, PCK2, TLK2, RPS6KA3, PRKAG1, DCLK1, PRKAA1, PAK2, PFKM, NME3, PIK3C3, PFKP, GSK3A, CDK18, GUK1, ILKAP, CKMT1B, CDKN2A, PHKA2, PFKFB2, CAMK4, PKIB, DGUOK, SPHK1, MVK, PRKAR1A, PHKG2, AGK, MARCKS, STK35, TLK1, PGK1, POMK, SCYL1, CMPK1, STK3, SEPHS1, UCK1, OXSR1, NAGK, CAMK2D, PHKB, PRKAR2A, PRKCI, SLK, CHEK2, MAPK1, PMVK, KHK, AKAP13, CDK4, HK1, MAPK9, DCK, CKS2, PKN2, NME6, CDC42BPB, PDPK1, ROR2, PI4K2A, PLAUR, ETNK1, AKAP8L, PRKDC, ROCK1, FN3K, AKAP8, CSNK2B, PRKAB1, STK26, RFK, DIPK1A, AK6, AKT2, TBK1, CDK11B, NEK7, CSNK1E, GAK, PRKACB, PHKA1, PIP4K2C, MLKL, MAP2K4, CDK1, STK25, GNE, ADPGK, TK2, SEPHS2, SKP1, GCN1, PDK3, TKFC, RPS6KA1, SRC, CDK5, KIDINS220, CKS1B, PI4KA, TK1, ADK, RIOK3, ITPK1, IKBIP, EPS8L2, CDK12, WNK3, PANK2, SPAG9, PFKL, ROCK2, CSK, BCKDK, GSK3B, RIOK2, COQ8A, CKB, PRPS1, RIOK1, NEK9, STK4, MAP2K3, PTK7, CHKA, UCKL1, SRPK1, AKAP12, ATM, HGS, UCK2, PPIP5K2, PAK1, CSNK1G2, PRKACA, MAP3K20, FASTKD2, CDK16, MAP4K5, MAP2K2, CSNK1A1, CHKB, STRAP, PACSIN3, MAP2K1, MAPK14, AK1, AAK1, PAK4, NME2, SH3KBP1, AURKA, PEAK1, MAPK3, SHPK, GALK2, PACSIN2, GK, AK2, CLP1, FGGY, NUCKS1, RPS6KB1, CDK9, HK2, STK24, NME1, GRK2, NME7, BUB1B, CDK7, PIK3R4, EIF2AK2, PRKAR1B, MYLK, PTK2, PRP4K, ILK, PIP5K1A, CSNK2A2, MOB1A, CDK2AP1, FAM20B, TAOK1, CINP, STK39, PKM, WNK1, AXL, PGK2, MAST2, PAK3, SRPK2, TAB2, TNIK, EIF2AK4, FN3KRP, CDK6, MAP2K6, MNAT1, PLK1, NADK2, PRKCA, CAMK1D, PI4KB, MAPKAPK3, FCSK, SPEG, PANK3, DOLK, MAP4K4, DYRK1A, PAK1IP1, CDKN1A, CDK19, MAST4, PALM2AKAP2, TAB1, PBK, CHEK1, CDKN2C, CDKN1B, PRPS2, CAMK1, CDK2, MINK1, RIPK2, PDXK, PIP4K2A, MAPKAPK2, AKAP1, VRK1, CAMKK1

Column: 42004_2025_1670_MOESM4_ESM.xlsx-Figure2E_0_6_DDM-PG_Genes
Genes (258): PIP4K2A, CDKN1A, SPEG, STK24, CSNK1A1, SPHK1, PAK3, CKS1B, GSK3B, PLK1, MTOR, MAP4K4, CDKN1B, PANK2, PI4KA, SRPK2, AAK1, AKAP13, PACSIN2, CDK6, STK25, STK38, GRK2, GCN1, MAPK1, SEPHS2, MAP2K1, PKN1, SPAG9, AKAP12, FASTKD4, CSNK2A1, DCK, GALK2, FN3KRP, PRP4K, ROCK2, PKM, CDK16, CHEK1, GALK1, KHK, PRKAR2A, MAP2K3, CAMK1, PRKAR1A, ADK, PRKDC, KIDINS220, WNK1, CDC42BPB, TK2, ETNK1, CINP, DYRK1A, PRKAG1, SH3KBP1, AK4, PHKB, BCKDK, PRPS1, NAGK, RFK, UCK2, CSK, RIOK3, CSNK1D, GK, PRKACA, PEAK1, GSK3A, CDK11B, CHEK2, RIOK2, PKIB, SHPK, PKN2, PFKP, CSNK1G3, CDK7, CKS2, CSNK2B, CKB, DGUOK, AK2, TNIK, PIK3C3, PGK1, TBK1, DOLK, PAK2, RACK1, PLAUR, NEK7, RPS6KA1, PCK2, HK2, DTYMK, CDK5, MKNK1, MAPK3, STRAP, CKMT1B, CSNK1G2, AURKB, SEPHS1, WNK3, AURKAIP1, EIF2AK4, CDK2, CHKA, VRK1, NUCKS1, TLK1, CAMK2G, CDK13, PACSIN3, PDPK1, AGK, CDK1, NADK2, TAOK1, AURKA, ATM, PRKCA, STK32C, CAMK4, AKAP8L, AXL, RIOK1, CHKB, EPS8L2, CDK19, CAMKK1, PFKM, MARCKS, AK6, PDK3, IKBIP, PPIP5K2, BUB1B, MNAT1, POMK, DIPK1A, SRC, MAPK12, PIK3R4, ILKAP, ARAF, ROR2, MAPKAPK2, NEK9, PAK1, PMVK, YES1, PI4K2A, FAM20B, MAPKAPK3, MYLK, PHKA2, RIPK2, CDC42BPA, CAMK1D, TLK2, MAST2, CDK18, HK1, MAP4K5, PRPS2, TAB2, FASTKD2, BMP2K, UCKL1, PTK2, PRKAA1, PRKCD, CDK12, NME3, MVK, AKT2, AKAP8, ROCK1, MOB1A, MAP2K6, CDK2AP1, PBK, PFKFB2, ITPK1, PRKAR1B, TAB1, MAP2K4, CAMK2D, STK3, PKIG, ADPGK, FGGY, MAPK9, GNE, MAST4, NME1, ILK, PGK2, STK4, FN3K, PFKFB3, PRKCI, TKFC, CSNK2A2, MAP2K2, SKP1, MAP3K20, AKAP1, CDKN2C, PTK7, CDK9, NME2, PRKAB1, PANK3, SLK, UCK1, STK39, PDXK, PFKL, MLKL, CDKN2A, FYN, CMPK1, NME7, STK35, PIP4K2C, CDK4, NME4, STK26, PHKG2, HGS, PHKA1, PAK1IP1, GUK1, TK1, NME6, AK1, PRKACB, FCSK, PAK4, OXSR1, MAPK14, PIP5K1A, MINK1, DCLK1, PALM2AKAP2, RPS6KA3, SRPK1, COQ8A, SCYL1, CSNK1E, RPS6KB1, PI4KB, NADK

Column: 42004_2025_1670_MOESM4_ESM.xlsx-Figure2E_0_2_DDM-PG_Genes
Genes (256): CDK5, HK2, WNK3, FASTKD4, PRP4K, FAM20B, WNK1, BMP2K, CKB, TBK1, TK1, CDK9, PDPK1, PFKL, RPS6KA1, STK4, SRPK2, GALK1, CMPK1, PIP4K2C, PGK2, PTK2, SKP1, GSK3A, RIOK3, PFKFB2, CDK11B, CSNK2A2, PFKP, PRKACB, GNE, MAP3K20, MTOR, CSNK1E, MOB1A, SEPHS1, NADK2, TK2, STK26, CINP, CDK18, MAP2K2, TLK2, SH3KBP1, SHPK, PRKAA1, ADPGK, PIP4K2A, CHEK1, PRKAR1B, TNIK, CDKN1B, CDK4, PACSIN2, HGS, PRKAR2A, PIK3C3, SRC, CDKN2C, PALM2AKAP2, DCLK1, CSNK2A1, STK39, PRPS2, CAMKK1, CSNK2B, NME1, YES1, KHK, EIF2AK2, MVK, IKBIP, PANK2, PEAK1, DYRK1A, NME3, UCK1, MAST2, RIPK2, PMVK, MAP4K4, EPS8L2, VRK1, AK1, AURKA, FCSK, PIP5K1A, PRKAR1A, CAMK2D, MINK1, CHKB, RPS6KA3, CDK2AP1, CKS2, CKMT1B, SEPHS2, PAK4, AAK1, PRKCE, BCKDK, CDK2, CAMK1, DIPK1A, RFK, TAB2, CAMK1D, NEK9, PKN1, AK4, NAGK, RACK1, STK35, OXSR1, STK3, KIDINS220, BUB1B, MAPKAPK3, DOLK, PCK2, CSNK1G2, AXL, PI4KA, NME2, MAP2K6, CAMK4, CKS1B, AKAP8, PRKDC, PTK7, CDKN2A, MYLK, RIOK2, PRPS1, PRKACA, MAPK12, AKAP12, MKNK1, CDK1, GRK2, TKFC, RIOK1, NUCKS1, ROCK2, PAK3, COQ8A, AKAP1, CSK, PRKAB1, PKM, PRKCI, SCYL1, SPHK1, ROR2, PRKCD, AKT2, CHKA, ITPK1, ROCK1, PLAUR, DCK, CDK12, DGUOK, AK2, MAP4K5, MAP2K1, PPIP5K2, PACSIN3, NADK, CSNK1G3, MAPKAPK2, CHEK2, PI4K2B, MAPK1, CDK19, CDC42BPB, PHKB, MAP2K4, CDK6, MNAT1, MAPK9, MARCKS, ILK, STRAP, HK1, CAMK2G, AURKAIP1, PHKA2, PHKG2, AK6, GCN1, PI4KB, NME4, NME6, PGK1, FN3K, TLK1, AURKB, ETNK1, STK25, PAK2, PDK3, AKAP13, GALK2, FASTKD2, SRPK1, RPS6KB1, MAST4, CDK16, PFKFB3, PANK3, PIK3R4, NEK7, FN3KRP, EIF2AK4, UCKL1, PBK, TAOK1, PDXK, SPAG9, SLK, CSNK1D, FGGY, FYN, CSNK1A1, PAK1, TAB1, PI4K2A, STK24, PKIB, PAK1IP1, PHKA1, PLK1, DAPK3, GUK1, DTYMK, MLKL, MAP2K3, UCK2, GSK3B, NME7, POMK, PRKAG1, ILKAP, GK, PKN2, ATM, MAPK14, CDK7, AKAP8L, ADK, PRKCA, SPEG, PFKM, CDKN1A, MAPK3, AGK

Column: 42004_2025_1670_MOESM4_ESM.xlsx-Figure4C8E5-PG_Genes
Genes (173): CAMK2G, SRPK2, CDK8, CDK2AP1, EPS8L2, RACK1, PRKAG1, AAK1, TLK2, NME6, CSNK2A2, AKAP1, CDK4, MAP2K6, STK26, PKM, SPAG9, SH3KBP1, UCK2, MAPK3, AKAP13, GSK3A, ADK, NME3, CKMT1B, GUK1, PRKCI, EPS8, DGUOK, GRK2, STRAP, CMPK1, PLK1, UCK1, STK39, FCSK, PIP4K2C, SPEG, CINP, PBK, ADPGK, MOB1A, STK24, STK25, MNAT1, GAK, ETNK1, PDXK, CAMKK1, PRKAR2A, CSNK1D, GSK3B, PAK4, CHEK1, PIP4K2A, CAMK1, AKAP8L, MAPK14, NME2, CDKN2C, MAPKAPK3, RFK, WNK1, CAMK2D, SRPK1, PGK1, CSNK1G3, GK, PIP5K1A, RPS6KA3, MAPK1, AKAP12, FN3KRP, PIK3R4, PRKACB, PRPS1, TAOK1, PRKACA, CKS2, MAP2K4, NEK7, CSNK2B, PACSIN2, CDK9, AKAP8, HK2, EIF2AK2, SCYL1, SPHK1, PI4K2A, PDPK1, CDC42BPA, TLK1, TAB1, CDK2, GNE, PCK2, CAMK1D, ITPK1, TKFC, MTOR, MAP2K3, NUCKS1, PIK3C3, STK3, CKB, BCKDK, MAP4K4, MAP2K1, CDK5, PACSIN3, FASTKD2, DYRK1A, PKIB, ROR2, PHKG2, CDK11B, CSNK1E, CHKB, AGK, AURKB, NME1, ILKAP, PFKFB2, PPIP5K2, SHPK, GALK1, AURKA, CSK, PFKM, PTK2, RPS6KA1, PRKDC, DTYMK, NEK1, OXSR1, STK4, NADK, PFKFB3, ILK, AK6, DCK, PMVK, SEPHS1, PRKAB1, PGK2, PRKAR1A, PFKL, AXL, NME7, AKT2, CDK16, RIOK1, FN3K, CSNK1A1, PAK1, CAMK4, PAK2, CDK6, NAGK, IKBIP, MAP3K20, HK1, MAPK9, ROCK1, PHKB, PKN1, GCN1, MAP2K2, AK4, CDK1, BUB1B, RPS6KB1

Column: 42004_2025_1670_MOESM4_ESM.xlsx-Figure4C6E5-PG_Genes
Genes (168): MAPK3, PGK2, EPS8L2, PFKM, DGUOK, SEPHS1, MTOR, BCKDK, AK1, MNAT1, PIP5K1A, PHKA2, AURKA, TLK1, CSNK2A3, ROCK2, MAPK1, PFKL, PRKACB, CDK6, BMP2K, MAP3K20, PKN2, CDK2AP1, PTK2, SPEG, GK, UCK2, PPIP5K2, SH3KBP1, SLK, AKAP1, NUCKS1, GNE, SHPK, IKBIP, GAK, PAK2, CMPK1, MAP2K6, CKMT1B, AAK1, PLK1, CDK12, PRKAR1A, PKN1, PRKCA, PAK1IP1, CIT, SCYL1, UCK1, NME7, PRKACA, TNIK, PACSIN2, CDK4, PIP4K2A, CAMK1, MARCKS, PRKAR2A, STK3, PIP4K2C, NEK7, PALM2AKAP2, STK38, MAP2K4, CDK2, CDK16, ILK, RPS6KA1, NME1, PRKAB1, PRPS1, OXSR1, BUB1B, PANK2, CDK5, STK39, AGK, GALK1, CAMK2D, PGK1, RIPK2, AKAP8L, CKS2, MAPKAPK3, SKP1, CAMKK1, PHKG2, MAPKAPK2, NME2, STK24, WNK1, PHKB, CAMK1D, EIF2AK2, HK1, SEPHS2, PRKDC, FN3K, CDKN2C, ADK, RFK, EPS8, CDK9, CDKN2A, AXL, FASTKD2, PBK, CKS1B, AKT2, CDC42BPB, CSNK1D, MAP4K4, STK4, CKB, PRKAA1, CDK11B, STK26, CDC42BPA, CHEK2, CSNK1A1, PRP4K, ITPK1, CSNK2B, MAP2K3, ROR2, AK6, PFKP, GCN1, TK1, CHKA, AKAP13, AKAP12, ILKAP, TAOK1, HK2, TLK2, RACK1, GSK3B, CDKN1B, NME3, PACSIN3, FN3KRP, MAP2K1, PI4K2A, PIK3C2A, CSK, CHEK1, PIK3R4, RIOK1, PKIB, GRK2, ROCK1, PAK4, PAK1, PKM, GUK1, GSK3A, DYRK1A, RPS6KB1, CDK1, HGS, AK2, DTYMK, AURKB, AK4, DCK

Column: 42004_2025_1670_MOESM4_ESM.xlsx-Figure4C4E5-PG_Genes
Genes (151): NME2, MAP2K1, RPS6KA1, STK4, MTOR, BCKDK, EPS8L2, NME7, PRPS1, MAPK1, UCK2, NEK9, PRKDC, CKB, CAMK1D, RIOK1, CSNK1E, BUB1B, AK4, ILK, PTK2, PIK3C3, TBK1, PI4K2A, STK26, ADK, CHEK1, NME6, MNAT1, CAMKK1, SPHK1, MOB1A, CDK7, PKN2, AURKA, AGK, HK1, DYRK1A, SEPHS1, SPAG9, PIK3C2A, PAK2, STK24, EPS8, SHPK, MAPK3, MAP4K4, TLK2, STK3, AKAP12, NOL9, CSNK2A3, CDK5, CDK9, STRAP, ADPGK, PFKFB2, CSNK1D, CDKN2C, CAMK2G, PI4KB, MAPK14, PLK1, PGK2, NADK, EIF2AK2, TAOK1, OXSR1, PRKACB, AKT2, CDK2, ILKAP, BAZ1B, RACK1, CDK6, PAK1, CDK2AP1, SPEG, PRKAA1, GALK1, CDK16, CAMK4, AXL, CDK13, PGK1, NME3, CSNK1A1, PFKL, CDKN1B, PRKAR1A, RFK, PRP4K, FN3KRP, NEK7, SEPHS2, NAGK, PKM, CDK11B, CDC42BPB, CDC42BPA, PRKCA, AURKB, SKP1, ROCK1, AAK1, AKAP8L, PIK3R4, NUCKS1, FASTKD4, PRKCI, SLK, PIP4K2A, PRKAR2A, CDK1, PIP4K2C, WNK1, CSK, AK1, STK32C, PDXK, GAK, NADK2, PRKACA, PAK4, PPIP5K2, CMPK1, GSK3A, HK2, AK6, CAMK2D, FASTKD2, MAP2K6, GSK3B, AKAP1, PMVK, STK25, DTYMK, MAP2K2, SRPK1, TKFC, ROCK2, MAP2K3, PKN1, GCN1, MAP2K4, RAF1, PFKFB3, CDK12, STK39, SMG1, TLK1

Column: 42004_2025_1670_MOESM4_ESM.xlsx-Figure4C2E5-PG_Genes
Genes (118): CSNK1A1, PAK2, RPS6KA1, SLK, AKAP8L, CDK11B, RACK1, CDKN2C, PFKM, PBK, PAK1IP1, PACSIN3, PRKAR1A, GSK3A, AK2, CDK6, PAK4, PKN2, PRKAR2A, NME3, CKS1B, AKAP8, SEPHS1, NAGK, MAP2K2, SKP1, PRKDC, MARCKS, TKFC, MTOR, STK3, PGK1, AK1, TK1, PIP5K1A, CDK4, PFKP, PRKACA, STK24, EPS8L2, IKBIP, PMVK, RPS6KA3, CDK1, ROCK1, PTK2, AURKB, SRPK2, NUCKS1, NEK9, WNK1, ADPGK, GCN1, CDK2, AK6, CKS2, PCK2, PRKCA, HK2, CDK12, SCYL1, PLK1, PACSIN2, PAK1, CDK9, PKM, AKAP12, FN3KRP, MAPKAPK2, PALM2AKAP2, STK4, STK26, PDXK, SRPK1, PRPS2, UCK2, MNAT1, AXL, PRKACB, AK4, CDK7, STK25, CKB, ADK, HK1, PRPS1, AAK1, AKAP13, ROCK2, CSNK2A2, NME2, NME1, MAPK1, RFK, GSK3B, BUB1B, PIK3C3, CAMK2D, DYRK1A, STRAP, ILKAP, NME6, DCK, CSNK2A3, CSK, SH3KBP1, PFKL, AGK, NADK2, BCKDK, ILK, AURKA, PRP4K, PRKAA1, STK10, CDC42BPB, AKAP1, NADK

Column: 42004_2025_1670_MOESM4_ESM.xlsx-Figure5D-Unnamed_0
Genes (45): CDKN2A, PCK2, MINK1, PRKCA, CDKN1B, CSNK1G3, RAF1, PGK1, MNAT1, AKT1, STK4, MAP3K20, PKMYT1, VRK1, GSK3B, AKAP8, AURKB, PAK4, PDK3, AKAP1, AKT2, HGS, PRKCH, NME3, RACK1, AGK, CKS2, NME2, AK6, ILKAP, CDK13, MOB1A, ARAF, MAP4K3, FN3KRP, GSK3A, PGK2, CDK2AP1, PFKP, AAK1, MAPK14, TAB1, MAPK8, PIK3C3, PIP4K2C

Column: 42004_2025_1670_MOESM4_ESM.xlsx-Figure6A-Unnamed_0
Genes (106): PCLAF, ERCC1, INHBA, FBXO38, CMC1, MMP13, APOM, CST3, MPPE1, TRIM5, CHMP1B, CHMP1A, NDUFS6, DNAH7, NFATC4, CD46, MED14, OSBPL11, ITM2B, ARHGAP12, FABP1, NOL6, SEC61B, TERF2, IRF9, CD58, PHF5A, H1-4, TIMCC, HMGA2, MT-CO3, ALDH3A2, ATP10B, S100A10, ITGAE, H1-0, C6, PTPN11, HGSNAT, DNAJC15, UQCC6, SH3GL2, RPS11, RPS29, TRIR, PTMA, FMC1, BBS1, SUMO2, CLTB, PDE6C, CAB39L, GABARAPL1, EIF4B, CHMP2B, TSC22D2, CMTM4, SLC1A3, CARD19, MTA3, FOS, DPAGT1, CPT2, SLC39A14, GSK3B, H1-2, B3GNT2, VAPA, DAZAP2, NPC2, GNG5, FOXK1, CHMP2A, KRT18, DERPC, TNFSF10, UNC80, H3-3B, AQP3, ARGLU1, SDR16C5, GM2A, ATP5IF1, DUOXA1, TSPO, MRPS5, LAPTM4B, SYNGR2, SMIM12, ERGIC3, UBE2D3, TTR, SEC62, PCF11, MRPL47, RNF126, NARS2, DCD, RMND1, LOX, TOP2B, SLC36A1, CDKN1A, SLC25A23, SLC38A1, SECISBP2L
